Gene lists read by software from the paper's tables and supplementary files (Rummagene). Names were converted to human gene symbols, whatever the organism studied; row order is not kept.

Genes (10): C2, C3, C4A, C5, C6, C7, IAPP, TARDBP, TMEM106B, TTR
Column: v1.xml-2-polypeptide_cluster_id

Genes (6): C2, C3, C4A, C5, C6, C7
Column: ci6c01376_si_003.xlsx-Long_format-Cluster_ID; ci6c01376_si_003.xlsx-Proteins_seperated-Unnamed_4; ci6c01376_si_003.xlsx-Proteins_seperated-Unnamed_15; ci6c01376_si_003.xlsx-Proteins_seperated-Unnamed_26

Genes (5): C2, C3, C4A, C5, C6
Column: ci6c01376_si_003.xlsx-Proteins_seperated-Unnamed_48

Paper: PMC13580560
